Paper: PMC7319339
Source: Rummagene, which extracts columns of genes from supplementary tables. Genes are given as human symbols even where the study used another organism, and not in the table's order.

Column: pone.0235413.s003.docx-0-Gene
Caption: these selected housekeeping genes with their average expression and variance can be found in **S1 Table**  Housekeeping genes selected for normalization, with their average expression and variance.(DOCX)  Click here for additional data file
Genes (31): ABCF1, AGK, AMMECR1L, CNOT4, COG7, DDX50, DHX16, DNAJC14, EDC3, EIF2B4, ERCC3, FCF1, HDAC3, HPRT1, MRPS5, NOL7, NUBP1, PPIA, PRPF38A, SAP130, SDHA, SF3A3, TBP, TLK2, TMUB2, TRIM39, TUBB, ZC3H14, ZKSCAN5, ZNF143, ZNF346
